Paper: PMC11496253
Source: Rummagene, which extracts columns of genes from supplementary tables. Genes are given as human symbols even where the study used another organism, and not in the table's order.

Column: fphar-15-1459978.nxml-TABLE_1-Gene_name
Genes (8): BCL2, CD44, FLRT2, GAPDH, NEDD4, PCNA, POU5F1, PROM1
